Source: Rummagene, which extracts columns of genes from supplementary tables. Genes are given as human symbols even where the study used another organism, and not in the table's order.

Genes (6): CD14, CD34, CD44, NT5E, PTPRC, THY1
Column: fsoa-06-449.nxml-Table_2-Surface_antigen
Caption: 1. The average number of positive cells (%), for each marker, is shown in **Table 2**  Immunophenotype analysis of mesenchymal stromal cells obtained, for each surface antigen evaluated and standard deviationCD3CD14CD34CD45CD44CD73CD90CD105

Paper: PMC7050601
